Paper: PMC7017630 (part 4 of 13)
Source: Rummagene, which extracts columns of genes from supplementary tables. Genes are given as human symbols even where the study used another organism, and not in the table's order.

Column: 12915_2020_743_MOESM12_ESM.xlsx-Quail_Lung_1_ConvHP-gene
Caption: in quail, we examined pathway and GO term enrichment of DEGs (see Additional file **12**)  List of differentially expressed genes, FDR < 0.05 and fold change > 1.6 in infection study
Genes (333): ABCA2 ABCA3 ABRACL ACADM ACOT9 ACTA1 ACTC1 ACTG2 ACTN2 ADAMTS1 ADAMTS15 ADAMTS8 ADCY6 AEBP1 AGRN AHDC1 ALDOC ALPK3 AMOTL2 AMPD2 ANKRD1 APCDD1L APOA1 APOD APOLD1 ARHGAP35 ARHGEF11 ARHGEF17 ASAP3 ATN1 ATP6V1F ATP8A2 BAHCC1 BCAR1 BCL9L BCORL1 BHLHE40 BICRA BMP10 BOP1 BRD4 BSCL2 C1QTNF8 CA4 CACNA1S CAD CAPN1 CAVIN4 CBFA2T3 CBX6 CCNI CCT3 CDHR4 CDON CEBPD CHAC1 CHAMP1 CHRM4 CISH CLDN3 CLIC5 CMYA5 CNOT12 COL1A1 COL1A2 COL26A1 COL28A1 COL2A1 COL3A1 COL5A1 COL6A3 COL9A1 CORO1B CRYAB CS CSPG4 CTSH DAG1 DBNL DCHS1 DCTN1 DDIT4 DDX23 DES DMBT1 DNAH9 DUSP1 DYSF EBP ECM1 EDN3 EEF1A2 EIF4G1 ELN ENG ENO3 EPSTI1 ERCC5 FAM174A FASTK FGFR1 FHL5 FIS1 FOS FOXO3 FOXP4 FSTL3 FURIN FXYD6 FZD10 GARNL3 GAS2L1 GAS2L2 GATAD2B GDF11 GEM GLIS2 GLUL GPD1 GSE1 GTF3C2 GXYLT2 HEYL HHATL HLX HPX HSPB1 HSPB7 HSPB8 HSPB9 HSPG2 HYDIN IDH3B IGF1 IGFN1 IL33R INTS3 ITGA7 JAM2 JUND KANSL1 KCNC2 KCNH2 KCNN3 KIRREL1 KLF2 KLHL31 KMT2D LBH LECT2 LLGL1 LMF2 LMNA LMOD2 LMOD3 LRP1 LRRC75A LTBP2 MAN2A2 MAP1S MAP7D1 MARVELD1 MB MBOAT1 MC5R MCAM MCL1 ME2 MFGE8 MKI67 MMP11 MMP15 MN1 MPZ MROH1 MTCL1 MTCL2 MUC16 MXRA5 MYBPC1 MYBPC3 MYH7B MYL3 MYL9 MYO18A NAV1 NBN NCKAP1L NCOA1 NCOR2 NCS1 NEB NES NFIC NFIX NGFR NHSL2 NHSL3 NMI NOS1 NOTCH1 NOTCH2 NPDC1 NR4A1 NR4A2 NR4A3 NT5E NUMA1 OBSCN OGDH OLFML2B PCBP2 PCDH1 PCDH19 PDE4B PDK4 PDLIM7 PFKM PGM1 PHC2 PI16 PIGS PKM PLAU PLIN1 PLP1 PNKP POM121 POP7 PPP1R12B PRELP PSMB5 PTCH2 PTPN23 PTPRF PURB RAI1 RAI2 RAMP2 RAMP3 RASD1 RERE RNF43 RNF44 RPRD2 RUSC1 S100A11 S1PR2 SAMD4A SAP130 SBF1 SCARA5 SCRIB SEMA4C SERPING1 SF3B2 SF3B4 SHANK3 SHROOM4 SIK1 SLBP SLC22A31 SLC25A4 SLC27A3 SLC29A1 SLC4A2 SLC6A8 SLC9A1 SLN SMARCC2 SMO SMOC1 SMTNL2 SNRNP200 SORL1 SP2 SPEG SPEN SPHK1 SPON2 SPTB SREBF1 SSH2 ST6GAL2 STBD1 STIM1 STXBP1 STXBP3 SUPT16H SYNPO SYNPO2L SYPL2 TAF6 TAGLN TANC2 TBC1D1 TF THBS1 THY1 TLN1 TLR3 TMBIM6 TMEM127 TMEM132A TMEM179 TMEM26 TNNC2 TNNT3 TNRC18 TNS1 TNS4 TNXB TP53INP2 TPP1 TRAFD1 TRDN TUBB TXNIP TYMP UBE2S USP13 USP18 USP2 VEGFD VTN WIF1 WIZ XDH ZBTB12 ZDHHC5 ZFHX3 ZFP36L1 ZNF609

Column: 12915_2020_743_MOESM12_ESM.xlsx-Quail_Lung_1_ConvHP-chicken_ortholog
Caption: in quail, we examined pathway and GO term enrichment of DEGs (see Additional file **12**)  List of differentially expressed genes, FDR < 0.05 and fold change > 1.6 in infection study
Genes (313): ABCA2 ABCA3 ABRACL ACACA ACOT9 ACTA1 ACTC1 ACTG1 ACTN2 ADAMTS1 ADAMTS15 ADAMTS8 AEBP1 AGRN AHDC1 ALDOC ALPK3 AMOTL2 ANKRD1 APCDD1L APOA1 APOD APOLD1 ARHGAP35 ARHGEF11 ARHGEF17 ATN1 ATP1A2 ATP8A2 BAHCC1 BCAR1 BCL9L BCORL1 BHLHE40 BMP10 BOP1 C1QTNF8 CA3 CA4 CACNA1S CAD CAPN1 CAVIN4 CBFA2T3 CBX6 CCNI CCT3 CDH1 CDH3 CDHR4 CDON CEBPD CHAC1 CHAMP1 CHRM4 CISH CLDN3 CLIC5 CMYA5 CNOT12 COL1A1 COL1A2 COL26A1 COL28A1 COL2A1 COL3A1 COL5A1 COL6A3 COL9A1 CRYAB CS CSPG4 CTSH DAG1 DBNL DCHS1 DCTN1 DDIT4 DDX23 DES DNAH9 DNMT1 DUSP1 DYSF ECM1 EDN3 EEF1A2 EIF4G1 ELN ENG EPSTI1 ERCC5 FABP4 FAM174A FASTK FGFR1 FHL5 FLNC FOS FOXO3 FSTL3 FURIN FXYD6 FZD10 GARNL3 GAS2L2 GATAD2B GDF11 GEM GLIS2 GLUL GSE1 GTF3C2 GXYLT2 HEYL HHATL HLX HPX HSPB1 HSPB7 HSPB8 HSPG2 HYDIN IDH3B IFI6 IFIT5 IGF1 IGFN1 IL33R INTS3 ITGA7 JAM2 KANSL1 KCNC2 KCNH2 KIRREL1 KLF2 KLHL31 LAMB2 LBH LECT2 LLGL1 LMF2 LMOD2 LMOD3 LRP1 LRRC75A LTBP2 MAN2A2 MAP1S MAP7D1 MARVELD1 MB MBOAT1 MC5R MCAM MCL1 MFGE8 MKI67 MMP11 MMP15 MMP7 MN1 MTCL1 MTCL2 MUC16 MXRA5 MYBPC1 MYBPC3 MYH7B MYL3 MYL9 MYO18A NAV1 NBN NCKAP1L NCOA1 NCOR2 NCS1 NES NFIC NFIX NGFR NHSL2 NHSL3 NICOL1 NMI NOS1 NOTCH1 NOTCH2 NPDC1 NR4A1 NR4A2 NR4A3 NT5E NUMA1 OBSCN OGDH OLFML2B PARP12 PCDH1 PCDH19 PDE4B PDE4DIP PDK4 PDLIM7 PFKM PGM1 PHC2 PI16 PIGS PKM PLAU PLIN1 PLP1 POM121 PRELP PSMB5 PTCH2 PTPN23 PTPRF RAI1 RAI2 RAMP2 RASAL3 RASD1 RERE RNF43 RNF44 RPRD2 RTN3 RUSC1 S100A11 S100A9 S1PR2 SAMD4A SAP130 SBF1 SCARA5 SCRIB SEMA4C SERPING1 SF3B4 SHANK3 SHROOM4 SIK1 SLBP SLC22A31 SLC25A4 SLC29A1 SLC4A2 SLC6A8 SLC9A1 SLN SMO SMOC1 SMTNL2 SNRNP200 SORL1 SP2 SPEG SPEN SPHK1 SPON2 SPTB SREBF1 SSH2 ST6GAL2 STBD1 STIM1 STXBP1 STXBP3 SYNPO SYNPO2L SYPL2 TAF6 TAGLN TANC2 TBC1D1 TF THBS1 THY1 TLN1 TLR3 TMBIM6 TMEM127 TMEM132A TMEM179 TMEM26 TNNC2 TNNI3K TNNT3 TNRC18 TNS1 TNS4 TP53INP2 TPP1 TRAFD1 TRDN TXNIP UBE2S USP13 USP18 USP2 VEGFD VTN WIF1 XDH ZDHHC5 ZFHX3 ZFP36L1 ZNF609 ZNF628

Column: 12915_2020_743_MOESM12_ESM.xlsx-Quail_Lung_1_ConvHP-duck_ortholog
Caption: in quail, we examined pathway and GO term enrichment of DEGs (see Additional file **12**)  List of differentially expressed genes, FDR < 0.05 and fold change > 1.6 in infection study
Genes (214): ABCA2 ABCA3 ABRACL ACACA ACOT9 ACTA1 ACTC1 ACTN2 ADAMTS1 ADAMTS15 ADAMTS8 AGRN AHDC1 ALDOC ALPK3 AMOTL2 ANKRD1 APCDD1L APOLD1 ARHGAP35 ARHGEF11 ARHGEF17 ASAP3 ATN1 ATP8A2 BCAR1 BCL9L BCORL1 BHLHE40 BMP10 BRD4 CA4 CACNA1S CAPN1 CAVIN4 CCNI CCT3 CDON CHAC1 CHAMP1 CHRM4 CISH CLDN3 CLIC5 CMYA5 CNOT12 COL1A2 COL26A1 COL28A1 COL3A1 COL5A1 COL6A3 COL9A1 CRYAB CS CTSH DCHS1 DDIT4 DDX23 DNAH9 DNMT1 DUSP1 DYSF EEF1A2 EIF4G1 ELN ENG EPSTI1 ERCC5 FHL5 FOS FOXO3 FOXP4 FSTL3 FZD10 GARNL3 GAS2L2 GATAD2B GEM GLUL GTF3C2 GXYLT2 HEYL HHATL HPX HSPB7 HSPG2 HYDIN IGF1 IGFN1 IL33R INTS3 JAM2 KANSL1 KCNC2 KLF2 KLHL31 LBH LMNA LMOD2 LMOD3 LRP1 LRRC75A LTBP2 MARVELD1 MB MBOAT1 MC5R MCAM MCL1 MMP11 MMP15 MMP7 MN1 MROH1 MTCL1 MUC16 MXRA5 MYBPC1 MYBPC3 MYH7B MYL3 MYO18A NAV1 NBN NCOA1 NCOR2 NCS1 NEB NGFR NHSL2 NMI NOS1 NOTCH1 NOTCH2 NR4A2 NR4A3 NT5E OBSCN OLFML2B PCDH1 PCDH19 PDE4B PDK4 PDLIM7 PGM1 PI16 PIGS PKM PLAU PLIN1 PLP1 POM121 PRELP PTCH2 PTPN23 RAI1 RASD1 RERE RNF43 RPRD2 RUSC1 S100A11 SAMD4A SAP130 SBF1 SCARA5 SLBP SLC25A4 SLC29A1 SLN SMO SMOC1 SMTNL2 SNRNP200 SORL1 SPEN SPHK1 SPON2 SSH2 ST6GAL2 STBD1 STXBP3 SYNPO SYNPO2L SYPL2 TANC2 TF THBS1 THY1 TLR3 TMEM127 TMEM179 TMEM26 TNNC2 TNNT3 TNRC18 TNS1 TNS4 TNXB TPP1 TXNIP USP13 USP18 VEGFD VTN WIF1 WIZ XDH ZDHHC5 ZFHX3 ZFP36L1 ZNF609 ZNF628

Column: 12915_2020_743_MOESM12_ESM.xlsx-Quail_Lung_1_LPvHP-gene
Caption: in quail, we examined pathway and GO term enrichment of DEGs (see Additional file **12**)  List of differentially expressed genes, FDR < 0.05 and fold change > 1.6 in infection study
Genes (2344): AADAC ABCA3 ABCB10 ABCB11 ABCB6 ABCC4 ABCC5 ABHD1 ABI3 ABI3BP ABLIM1 ACADM ACAP2 ACAP3 ACE ACER2 ACER3 ACKR1 ACKR3 ACKR4 ACOD1 ACSF2 ACSS1 ACSS2 ACTA1 ACTA2 ACVR1 ACVR1B ACVRL1 ACYP1 ADA ADAM10 ADAM12 ADAM28 ADAM9 ADAMTS1 ADAMTS10 ADAMTS14 ADAMTS15 ADAMTS17 ADAMTS18 ADAMTS2 ADAMTS5 ADAMTS6 ADAMTS8 ADAMTS9 ADAR ADAT3 ADCY7 ADCY8 ADGB ADGRA1 ADGRA2 ADGRA3 ADGRF5 ADGRG1 ADGRL2 ADGRL3 ADGRL4 ADIRF ADNP ADORA2A ADRA1D ADSL ADSS2 AFAP1L1 AFAP1L2 AFF2 AGAP1 AGBL2 AGPAT2 AGR2 AGT AGTR2 AHCY AHR AHSG AIDA AIF1L AJAP1 AK2 AK4 AK9 AKAP10 AKAP11 AKAP12 AKR1D1 AKT3 ALB ALDH1A1 ALDH1A3 ALDOB ALDOC ALKBH5 ALOX5 ALOX5AP AMDHD1 AMFR AMIGO2 AMPH ANAPC1 ANGPT1 ANGPT2 ANGPT4 ANGPTL1 ANGPTL2 ANK2 ANKFY1 ANKRD10 ANKRD13B ANKRD44 ANKRD50 ANKS1A ANO10 ANTKMT ANTXR1 ANTXR2 ANTXRL ANXA1 ANXA2 ANXA6 AOAH AP1S2 AP1S3 APBB1IP APBB2 APC APCDD1 APCDD1L APELA APLNR APOA1 APOA4 APOA5 APOB APOBEC4 APOD APOF APOH APOLD1 APP APPL1 AQP9 AR ARAP3 AREG ARHGAP15 ARHGAP18 ARHGAP21 ARHGAP22 ARHGAP24 ARHGAP26 ARHGAP28 ARHGAP29 ARHGAP31 ARHGAP35 ARHGAP40 ARHGAP42 ARHGAP45 ARHGEF10 ARHGEF12 ARHGEF16 ARHGEF26 ARHGEF7 ARHGEF9 ARK2C ARL15 ARL4C ARL5B ARMC3 ARNT2 ARPC1A ARPC1B ARPC4 ARRDC2 ARVCF ASAP1 ASAP2 ASB8 ASCL2 ASIC1 ASPM ASRGL1 ASS1 ASXL3 ATAD5 ATF7 ATG4C ATG9A ATIC ATM ATN1 ATOSB ATP10B ATP13A4 ATP1A1 ATP1B3 ATP2B2 ATP5MC3 ATP5PD ATP6V0B ATP6V0C ATP6V0D2 ATP6V1G3 ATP8B1 ATRNL1 AVPR1A AXIN2 AZIN2 B3GNT2 B3GNT7 B3GNT9 B4GALNT1 B4GALNT4 BAIAP2L1 BAMBI BARD1 BARX2 BATF3 BAZ2A BBOX1 BCAR3 BCAT1 BCL2A1 BCL2L10 BCL2L14 BCL2L15 BCORL1 BEND4 BEST1 BGLAP BHLHE40 BHLHE41 BICD1 BICD2 BIRC2 BLCAP BLMH BMAL2 BMP2 BMP5 BMP6 BMPR1A BMPR2 BMX BOK BOP1 BPI BRCA1 BRCA2 BRD2 BRD4 BRD7 BRI3 BRI3BP BTBD3 BTBD6 BTBD7 BTBD8 BTF3 BTG2 BUB1 BUB3 C1QA C1QB C1QC C1QTNF5 C1QTNF6 C1QTNF8 C1R C1S C2CD2 C3 C5 C7 C8G CA4 CA8 CACNA1C CACNA2D1 CACNB1 CACNB2 CACTIN CADM3 CALCOCO2 CALCRL CALD1 CAMK1D CAMK4 CAMKK1 CAMSAP2 CAMTA1 CAP2 CAPG CAPN1 CAPN15 CAPN6 CASC3 CASK CASKIN2 CASP2 CASP6 CASZ1 CATIP CAV1 CAV2 CBX2 CBY2 CC2D2A CCBE1 CCDC102A CCDC134 CCDC141 CCDC166 CCDC170 CCDC191 CCDC28A CCDC33 CCDC50 CCDC60 CCDC78 CCDC80 CCDC88A CCL20 CCM2L CCN4 CCNB2 CCND1 CCNI CCNJ CCNK CCNO CCNT1 CCSER2 CCT3 CD14 CD24 CD2AP CD34 CD44 CD74 CD86 CD93 CD99L2 CDC42BPA CDC42EP1 CDC42EP3 CDC42SE1 CDC42SE2 CDC45 CDCP1 CDH11 CDH13 CDH2 CDH5 CDHR3 CDHR4 CDK14 CDK17 CDK2AP1 CDK5RAP2 CDK5RAP3 CDK6 CDKN1A CDO1 CDR2 CDR2L CDS1 CDYL CEBPB CEBPD CEMIP CEMIP2 CENPC CENPE CENPF CENPI CEP112 CEP192 CEP295 CEP85L CERK CERKL CERS5 CFAP161 CFAP20 CFAP210 CFAP251 CFAP43 CFAP45 CFAP52 CFAP58 CFAP69 CFAP74 CFD CFH CFI CFL2 CGGBP1 CHAC1 CHAF1A CHAMP1 CHCHD10 CHCHD2 CHD7 CHKA CHMP4C CHMP7 CHORDC1 CHRFAM7A CHST1 CHST13 CHST15 CHST3 CIDEA CIDEC CILK1 CIMAP3 CIRBP CISH CKAP2 CKAP4 CKAP5 CKS2 CLASP2 CLCN7 CLDN1 CLDN10 CLDN12 CLDN3 CLDN5 CLEC14A CLEC3B CLGN CLIC3 CLIC4 CLIC6 CLIP2 CLMN CLMP CLSTN3 CLU CMTM6 CMTR1 CNDP1 CNKSR3 CNN3 CNOT6 CNTN3 CNTN4 COBL COBLL1 COCH COL12A1 COL17A1 COL21A1 COL26A1 COL3A1 COL4A1 COL4A2 COL5A1 COL5A2 COL6A1 COL6A2 COLEC10 COLEC11 COLEC12 COMMD4 CORO2B COXFA4L2 CP CPA6 CPAMD8 CPB2 CPEB2 CPN2 CPXM2 CRABP1 CRACDL CRB1 CREB1 CREB3 CREB3L2 CREBL2 CRHR2 CRIM1 CRISPLD1 CRISPLD2 CRTAP CRYBG3 CSE1L CSF1R CSF3R CSGALNACT1 CSPG4 CSRP2 CTBP2 CTDSP1 CTNNA2 CTNND1 CTSB CTSC CTSD CTSH CTSL CTSS CTTN CTTNBP2NL CUX1 CXADR CXCL12 CXCR4 CYSTM1 CYTH3 CYTIP DAAM2 DAB2IP DACH1 DACH2 DACT1 DACT2 DAPK1 DAW1 DAZAP1 DAZAP2 DCAF6 DCBLD1 DCLK1 DCLK2 DCLRE1A DCSTAMP DCUN1D2 DDIT4 DDRGK1 DDX46 DDX56 DENND2A DENND2D DENND5B DENND6A DEXI DGKB DGKH DHX58 DIAPH3 DIO1 DIO2 DISP1 DISP3 DIXDC1 DKK1 DKK2 DLC1 DLG5 DLK1 DLL1 DLL4 DMBT1 DMC1 DMRT2 DMRT3 DNAAF11 DNAH10 DNAH3 DNAH5 DNAH9 DNAI2 DNAI3 DNAJB13 DNAJB2 DNAJC14 DNAJC30 DNALI1 DNMT3A DOCK1 DOCK4 DOCK7 DOCK8 DOCK9 DOHH DOK4 DPH6 DPY19L1 DPY19L3 DPY19L4 DQX1 DRC2 DRC3 DSCAM DSEL DSG2 DSN1 DST DTHD1 DUSP1 DUSP8 DYDC1 DYNC1LI2 DYSF EBF1 EBP ECE1 ECM1 ECM2 ECSCR EDAR EDEM3 EDN2 EDNRA EDNRB EEA1 EEF1B2 EEF1G EEF2 EFCAB5 EFCC1 EFEMP1 EFHC1 EFHD1 EFNB1 EFNB2 EGFL7 EGFLAM EHD2 EHF EIF1 EIF3D EIF3E EIF3F EIF3K EIF3M EIF4B EIF4E3 EIF4G1 EIF5A2 ELAPOR1 ELF2 ELF3 ELK3 ELK4 ELMO1 ELMO3 ELN ELOB EMB EMCN EMILIN2 EML1 ENAH ENC1 ENG ENKUR ENOX1 ENPEP ENPP1 ENPP2 ENSA EOGT EPB41L1 EPB41L2 EPB41L4A EPCAM EPDR1 EPHA3 EPHB1 EPHB4 EPS15L1 ERBB2 ERBB3 ERBIN ERC1 ERCC5 ERG ERICH3 ERICH6 ESAM ESCO2 ESM1 ESPN ESRP2 ESYT2 ETAA1 ETNPPL ETS1 ETS2 ETV1 ETV4 ETV7 EVC EVC2 EVL EXOC1 EXOC2 EXOC3L4 EXOC5 EXOC6B EXOC7 EXOSC1 EXT2 EZH2 EZR F10 F2 F5 FABP3 FABP7 FADD FAH FAM107A FAM107B FAM110B FAM110C FAM117A FAM124B FAM135A FAM168A FAM171A1 FAM174A FAM174B FAM193A FAM193B FAM20C FAM3C FAM78A FANCC FAP FAR2 FARP2 FASTK FASTKD3 FAT1 FAT2 FAT4 FBLIM1 FBLN1 FBLN2 FBLN5 FBLN7 FBN1 FBN2 FBN3 FBXL7 FBXW9 FCHO1 FER FERMT2 FETUB FGB FGD4 FGD5 FGD6 FGFBP1 FGFRL1 FGG FGL2 FGR FHAD1 FHL2 FHL5 FHOD3 FILIP1L FIS1 FJX1 FKBP5 FLI1 FLOT2 FLRT2 FLT4 FLVCR1 FMNL1 FN1 FNDC3B FNIP2 FOCAD FOS FOSL2 FOXA2 FOXF1 FOXJ1 FOXL1 FOXM1 FOXO3 FOXP4 FOXQ1 FRAS1 FREM1 FRK FRMD3 FRMD4A FRY FSCN1 FSTL1 FSTL3 FTCD FTO FURIN FUT4 FUT8 FYB1 FYN FZD10 FZD4 FZD5 FZD6 FZD7 G0S2 GABARAP GABRP GADD45B GAL GAL3ST1 GALNT10 GALNT15 GALNT17 GALNT18 GALNT5 GALNT6 GAPDH GARNL3 GARRE1 GAS2L1 GAS2L2 GATA3 GATAD2B GCAT GCNA GCNT1 GDF11 GDF7 GDPD1 GFRA1 GGCX GGT5 GHR GIT2 GJA4 GJA5 GJC2 GLDC GLI3 GLIPR2 GLMP GLRX GLUL GM2A GNA12 GNA13 GNAQ GNB5 GNE GNG10 GNMT GNPDA1 GOLIM4 GOT1 GP1BA GPATCH2 GPC4 GPD1 GPM6B GPNMB GPR146 GPR155 GPR157 GPR171 GPR39 GPR50 GPR63 GPR85 GPT2 GPX1 GPX4 GPX7 GRAP GRB10 GRB7 GRHL2 GRIN3A GRIN3B GRK4 GRK5 GSDMA GSDME GSE1 GSR GUCY1A1 GUCY1A2 GUCY1B1 GUK1 GULP1 GXYLT1 GYPC H6PD HAAO HAS2 HAUS6 HAX1 HCLS1 HDAC5 HDGF HDHD3 HDX HECTD2 HECW2 HEG1 HELZ2 HHIP HHLA2 HIBADH HIC1 HIF1A HINT1 HINT2 HMCN1 HMG20A HMGB3 HMGCLL1 HMGCS2 HMGN1 HMGXB4 HMOX1 HMOX2 HOPX HOXA5 HOXB4 HOXB5 HOXB7 HOXB8 HPD HPS6 HPX HS3ST1 HSD11B2 HSPA12A HSPB8 HTRA1 HTRA3 HUNK HYDIN HYPK ICE1 ICE2 ID1 ID4 IDH2 IDH3B IFFO2 IFI30 IFI35 IFIH1 IFITM10 IGF1 IGFBP4 IGLL1 IGSF10 IKBKE IL11RA IL13RA1 IL13RA2 IL15 IL17RC IL17REL IL18BP IL1R2 IL20RA IL22RA2 IL33R IL34 IL6R IL6ST ILDR1 ILDR2 IMPG2 INCENP INPP4A INPP4B INPP5A INPP5F INTS3 INTS4 INTS6 IPCEF1 IQGAP1 IQSEC3 IRAG1 IRF2BP2 IRF5 IRF6 IRF7 IRF8 IRS4 IRX2 IRX3 IRX5 ISCU ISM1 ISYNA1 ITGA1 ITGA11 ITGA2B ITGA4 ITGA7 ITGA8 ITGB1 ITGB2 ITGB3 ITGB6 ITIH2 ITIH5 ITPKA ITPR1 ITPR3 ITSN1 ITSN2 JADE2 JADE3 JAG1 JAK3 JAM2 JAM3 JARID2 JAZF1 JCAD JCHAIN JPH3 JTB JUNB KANK4 KCNC2 KCNE4 KCNG3 KCNJ15 KCNJ16 KCNJ5 KCNK1 KCNK17 KCNMB2 KCNQ3 KCNQ5 KCNS3 KCTD12 KCTD15 KCTD18 KDF1 KDR KIAA1210 KIAA1217 KIAA1549 KIDINS220 KIF11 KIF13A KIF1B KIF23 KIF26A KIF3A KIF3C KIF5B KIT KITLG KLF12 KLF15 KLF5 KLF7 KLF9 KLHDC1 KLHDC8A KLHL10 KLHL14 KLHL3 KLHL36 KLHL6 KLHL7 KMO KMT2D KNG1 KNL1 KRIT1 KTN1 KXD1 KYNU LAMA4 LAMB1 LAMC1 LAMC2 LAMC3 LAMP1 LAMP3 LAMTOR4 LAPTM4B LAPTM5 LARGE1 LCAT LCP1 LCP2 LDAH LDB2 LDB3 LDLRAD4 LECT2 LEF1 LEPROT LGALS1 LGALS3 LHX6 LIFR LIMA1 LIMCH1 LIMS2 LIPA LIPG LIPI LITAF LLGL1 LMLN LMNA LMNB2 LMO1 LMTK1 LOXL1 LOXL3 LPAR4 LPP LRG1 LRGUK LRP1 LRP6 LRPAP1 LRRC1 LRRC25 LRRC32 LRRC3B LRRC4B LRRC8A LRRC8C LRRCC1 LRRIQ1 LSM11 LSMEM2 LUZP1 LY96 LYPD6 MAEA MAFG MAGI1 MAL MAL2 MALT1 MAMDC2 MAML2 MAML3 MAN1C1 MANEA MAP1B MAP1LC3A MAP1S MAP3K3 MAP3K6 MAP3K7 MAP3K9 MAP4K4 MAP7D3 MAP9 MAPK8 MAPK8IP3 MAPKAPK3 MAPKBP1 MAPRE1 MAPT MARCHF1 MARCKSL1 MARCO MARK1 MARVELD1 MASP2 MAST4 MAT1A MATK MATN4 MAVS MAX MB MBD3 MBOAT1 MBOAT2 MC5R MCCC2 MCF2 MCF2L MCL1 MCM4 MCM6 MCRIP2 ME2 MECR MEF2C MEGF10 MEIS2 MELTF MEOX2 METAP1 METTL24 METTL25B MEX3B MFAP2 MFAP3 MFAP4 MFNG MGAT4D MGP MGST1 MIB1 MICU3 MID1 MID1IP1 MIDEAS MIF MIMS2 MINDY4 MISP MKI67 MKNK2 MLKL MLLT1 MLLT3 MLX MMP11 MMP16 MMP2 MMP28 MMP9 MMRN2 MOB1B MOB2 MOCS1 MON2 MOV10 MPEG1 MPHOSPH9 MPI MPLKIP MPP2 MPP7 MPPED2 MPZL2 MPZL3 MRC2 MRM3 MROH1 MRPL2 MRPL24 MRPL34 MRPL51 MRPL55 MRPL9 MRPS24 MRPS26 MRPS34 MS4A15 MSANTD4 MSC MSH3 MSL1 MSN MSRB3 MST1 MT-ND6 MTA3 MTCH2 MTCL1 MTHFD2 MTHFS MTMR12 MTMR2 MTMR3 MTMR8 MTR MTUS1 MUC13 MUC16 MUSTN1 MXD1 MXD4 MXRA5 MYB MYBPC1 MYC MYCT1 MYD88 MYH10 MYH11 MYH15 MYH9 MYL3 MYL9 MYLK MYO10 MYO1B MYO1C MYO1E MYO1F MYO6 MYO9A NAA20 NAB1 NANP NAXD NBAS NCAM1 NCAPD2 NCAPD3 NCAPG NCAPH NCBP2 NCF1 NCF4 NCK2 NCKAP1 NCKAP1L NCKAP5 NCOA3 NDC80 NDP NDUFA6 NDUFAB1 NDUFAF3 NDUFB6 NDUFB7 NDUFS2 NDUFS3 NDUFS8 NDUFV1 NECTIN1 NECTIN3 NEDD1 NEDD9 NEK10 NEK3 NEMP2 NES NEURL1B NFASC NFAT5 NFIL3 NFKBIA NFKBIE NHERF1 NHLRC2 NHLRC4 NHSL2 NHSL3 NIBAN1 NID1 NID2 NIPA1 NISCH NKAIN4 NKD1 NKX2-6 NKX3-1 NLRC3 NMI NOB1 NOP14 NOP53 NOS1 NOVA1 NOX4 NPC2 NPLOC4 NPM3 NPNT NPR1 NPR2 NPR3 NPTX2 NR2F1 NR3C1 NRARP NRBP2 NRDE2 NRIP3 NRK NRP1 NRROS NSMF NT5C3A NT5C3B NT5DC4 NT5E NTM NTN4 NUAK1 NUCKS1 NUDT4 NUMA1 NUP155 NUP62CL NUP98 NUSAP1 OAZ1 OAZ2 ODAD2 ODAD4 OGFR OGT OLFML2A OLFML2B OMA1 ORAI1 OSBPL6 OSBPL8 OSBPL9 OTOA OTUD1 P2RX1 P2RX5 P2RY6 P3H3 PABPC1 PACRG PAG1 PAH PALD1 PAMR1 PAPSS2 PARD3 PARD6G PARVB PARVG PATL1 PATL2 PATZ1 PC PCBD1 PCBP2 PCDH12 PCDH18 PCDH19 PCGF3 PCNT PCP4 PCSK2 PDE1A PDE1C PDE3A PDE3B PDE4C PDE5A PDE7B PDE9A PDGFB PDGFD PDGFRA PDGFRB PDK4 PDRG1 PDS5A PDS5B PDZD2 PDZD8 PDZRN3 PEA15 PEAK1 PEBP1 PELI1 PET100 PFDN2 PFDN4 PGAP2 PGBD5 PGLS PGRMC1 PHACTR2 PHC2 PHEX PHGDH PHKB PHLDA1 PHLDB1 PHLDB2 PI16 PI4K2A PICALM PIGS PIGV PIH1D2 PIK3CD PIK3CG PIK3R5 PIM1 PIM3 PIN4 PIP4P2 PITPNC1 PITPNM3 PITRM1 PKDCC PKIB PKM PKN3 PKP3 PLA1A PLA2R1 PLAC9 PLAU PLBD2 PLCB1 PLCD1 PLCG1 PLCG2 PLCXD2 PLEK PLEKHA1 PLEKHA2 PLEKHA5 PLEKHA8 PLEKHG1 PLEKHH2 PLEKHH3 PLEKHM1 PLEKHM3 PLEKHO2 PLG PLK2 PLOD1 PLXNB1 PLXNC1 PMAIP1 PMEPA1 PNRC1 PODXL POLA1 POLK POLR2I POM121 POMP POP7 POSTN POU2AF1 POU2AF3 PPDPF PPFIA2 PPFIBP1 PPIL6 PPIP5K2 PPM1F PPOX PPP1R16B PPP1R17 PPP1R1B PPP1R8 PPP1R9A PPP2R2A PPP2R2B PPP2R3A PPP2R5A PPP4R1 PPRC1 PRAM1 PRDX1 PRDX6 PRELID1 PREX2 PRICKLE1 PRIMA1 PRKAB2 PRKAR1B PRKAR2B PRKCB PRKCE PRKCQ PRKD3 PRKG1 PRMT5 PROC PROK1 PROKR1 PROS1 PROZ PRP4K PRPS2 PRR15 PRR5 PRRC2B PRRG1 PRSS23 PRTFDC1 PSMB5 PSMD9 PSPH PSTPIP2 PTBP3 PTCHD1 PTDSS2 PTEN PTGDR PTGER2 PTGER4 PTGR1 PTHLH PTK2 PTK2B PTP4A2 PTP4A3 PTPN12 PTPN14 PTPN23 PTPN6 PTPRB PTPRC PTPRD PTPRF PTPRG PTPRM PTPRN2 PTPRR PTPRS PTPRU PTTG1IP PWWP2B PXDC1 PXDN PXYLP1 QRICH2 QSER1 QSOX1 QTMAN RAB11FIP5 RAB20 RAB22A RAB30 RAB31 RAB32 RAB33B RABEP1 RABL2B RAC2 RACK1 RAD23A RAI14 RALB RALGAPA1 RAMP3 RAP1GAP2 RAPGEF3 RAPGEF5 RAPH1 RARB RASAL2 RASD1 RASD2 RASEF RASGRF2 RASGRP1 RASGRP3 RASL11B RASSF2 RASSF3 RASSF5 RASSF6 RASSF8 RASSF9 RB1 RBBP6 RBM11 RBM24 RBM34 RBM41 RBM47 RBMS3 RBMX RBP4 RBP5 RCN1 RCSD1 RCVRN RECK REEP1 REEP6 RELL1 REPS2 RERE RERGL RETREG1 RETSAT RFESD RFFL RFLNB RFT1 RFTN1 RFTN2 RFX2 RFX5 RGL1 RGS12 RGS18 RGS22 RGS4 RGS5 RGS9 RHBDF1 RHBDF2 RHOBTB1 RHOF RHOG RHOJ RHPN2 RIDA RILPL1 RIMKLB RIMS1 RIN2 RMI2 RNASEH1 RND2 RNF138 RNF144A RNF150 RNF152 RNF19A RNF19B RNF2 RNF44 RNGTT RO60 ROBO4 ROCK2 ROPN1L ROR2 ROS1 RP1 RP9 RPH3AL RPL10 RPL11 RPL12 RPL13 RPL13A RPL15 RPL18A RPL22 RPL22L1 RPL23 RPL23A RPL24 RPL27 RPL27A RPL28 RPL31 RPL32 RPL34 RPL36 RPL37 RPL37A RPL38 RPL4 RPLP0 RPLP1 RPLP2 RPP14 RPRD2 RPS10 RPS12 RPS14 RPS15A RPS17 RPS20 RPS21 RPS23 RPS26 RPS27 RPS27A RPS28 RPS29 RPS3 RPS4X RPS6KL1 RPS7 RPS9 RPSA RSPH1 RSPH9 RSPO2 RSU1 RTN4R RTN4RL1 RTN4RL2 RUBCN RUNDC3A RUNX1T1 RUSC1 S100A10 S100A11 S1PR1 SACK1B SALL2 SAMD11 SAMD4B SAMSN1 SAP18 SARAF SASH1 SASH3 SBF2 SCAMP4 SCARA3 SCARB2 SCARF1 SCD SCD5 SCEL SCG3 SCIN SDC1 SDC2 SDC3 SDC4 SDHC SDK1 SDK2 SEC14L5 SEC61B SEC61G SELENOW SELPLG SEMA3B SEMA3G SEMA4A SENP6 SEPTIN10 SEPTIN11 SEPTIN12 SEPTIN5 SEPTIN7 SEPTIN8 SERF2 SERINC5 SERP1 SERPINB5 SERPINC1 SERPINF2 SERPING1 SERPINH1 SERPINI1 SERTM1 SESN2 SESN3 SESTD1 SETD3 SFMBT1 SFMBT2 SFTPB SFTPD SGCB SGCD SGCE SGCG SH2B3 SH2D3C SH3BGRL SH3BP1 SH3BP2 SH3BP4 SH3GL1 SH3PXD2A SH3TC1 SHC4 SHE SHMT2 SHPRH SIAH2 SIDT1 SIK3 SIPA1L1 SIPA1L2 SIX2 SKI SLC11A2 SLC12A7 SLC16A12 SLC16A2 SLC16A3 SLC16A9 SLC18A2 SLC1A4 SLC20A1 SLC22A31 SLC22A4 SLC25A21 SLC25A29 SLC25A38 SLC25A39 SLC25A4 SLC25A5 SLC26A8 SLC29A1 SLC2A3 SLC2A6 SLC30A10 SLC35A4 SLC35D4 SLC35G2 SLC37A4 SLC38A4 SLC39A8 SLC43A3 SLC44A1 SLC44A5 SLC46A2 SLC4A1 SLC4A11 SLC4A2 SLC4A4 SLC51A SLC5A8 SLC5A9 SLC66A1 SLC66A3 SLC7A1 SLC9A1 SLCO3A1 SLCO4C1 SLCO5A1 SLIT1 SLIT2 SLIT3 SLITRK6 SLK SLTM SLX4 SMAD1 SMAD6 SMAD7 SMAD9 SMARCC2 SMARCD3 SMARCE1 SMC2 SMC3 SMIM14 SMIM20 SMOX SMPD1 SMS SMURF2 SMYD5 SNAI1 SNAI2 SNCAIP SNED1 SNRK SNRNP200 SNRPC SNTN SNX25 SOCS1 SOCS3 SORBS1 SORCS2 SORL1 SOWAHA SOX13 SOX17 SOX18 SOX2 SOX4 SOX7 SP2 SPAG16 SPAG6 SPARC SPATA22 SPATA6 SPDEF SPDL1 SPECC1L SPHK1 SPI1 SPIN1 SPINK2 SPON2 SPP2 SPPL2B SPRED2 SPRY3 SPRY4 SPTB SPTBN1 SPTLC2 SQSTM1 SRD5A3 SREBF1 SREBF2 SRGAP1 SRGN SRXN1 SSH1 SSH2 SSPN SSR2 SSRP1 SSTR1 ST3GAL1 ST3GAL5 ST3GAL6 ST6GAL1 ST6GAL2 ST8SIA1 ST8SIA2 STAC STARD5 STARD8 STARD9 STAT1 STAT2 STEAP3 STEAP4 STIM1 STING1 STK3 STK35 STK38L STMND1 STOM STON1 STON2 STOX2 STRA6 STS STXBP1 SULF2 SULT1B1 SUSD1 SUZ12 SVEP1 SVOPL SYBU SYK SYNGR2 SYNPO2 SYNRG SYPL2 SYT11 SYT9 SYTL3 SYTL4 TAF1 TAF9B TAGAP TAL1 TANC1 TANGO6 TAP1 TAP2 TAPBP TASOR TBC1D1 TBC1D12 TBC1D2 TBC1D22B TBC1D31 TBC1D8 TBCB TBCK TBX1 TBX2 TBX3 TBX4 TBXAS1 TCEA3 TCF20 TCF24 TCF3 TCF7 TCIRG1 TCP11L1 TDRP TEAD1 TEAD4 TEC TECR TEK TEKT1 TEKT4 TENM4 TENT5A TET2 TF TFPI TFRC TGFB2 TGFB3 TGFBR2 TGFBR3 TGM2 TGM4 THBS1 THBS2 THNSL1 THOC6 THRB THSD1 THUMPD2 THY1 TIFA TIGAR TIMM10 TIMM13 TJP1 TKFC TLCD1 TLN1 TLNRD1 TM2D2 TMBIM1 TMBIM6 TMED4 TMEM100 TMEM108 TMEM115 TMEM123 TMEM127 TMEM132C TMEM168 TMEM179 TMEM200A TMEM200B TMEM200C TMEM201 TMEM203 TMEM204 TMEM208 TMEM233 TMEM238 TMEM243 TMEM256 TMEM26 TMEM263 TMEM35B TMEM37 TMEM43 TMEM45A TMEM47 TMLHE TMOD3 TMOD4 TMPRSS4 TMPRSS6 TMTC3 TMUB1 TMX3 TNC TNFAIP1 TNFAIP3 TNFRSF19 TNFRSF4 TNFRSF6B TNIP3 TNNC1 TNNT3 TNRC6A TNS4 TNXB TOM1L1 TOMM5 TOMM6 TOP2A TOR2A TOX TP53BP1 TP53BP2 TP53I11 TP53I3 TPCN1 TPCN2 TPD52 TPP1 TPP2 TPPP3 TPT1 TRABD2B TRAF2 TRAFD1 TRAK2 TRAM2 TRAPPC8 TRHDE TRIB2 TRIL TRIM41 TRIQK TRPA1 TRPC1 TRPC6 TRPM5 TRPS1 TRRAP TSC22D3 TSC22D4 TSFM TSGA10 TSHZ1 TSHZ3 TSLIG3B TSPAN1 TSPAN14 TSPAN18 TSPAN4 TSPAN6 TSPAN9 TTC28 TTC36 TTK TTYH3 TUBB TUBB3 TUBGCP6 TUFT1 TXN2 TXNIP TXNRD3 TYMP TYRO3 UACA UBA52 UBASH3B UBE2D2 UBE2S UBE3D UBL4A UBTD2 UBXN10 UBXN11 UGGT2 UGT8 UHMK1 UHRF1 ULK2 UNC13C UNC13D UPB1 UPP2 UROD USHBP1 USP1 USP12 USP18 USP43 USP46 USP53 USP54 UTRN UXS1 VAMP1 VASH1 VASH2 VAT1 VAT1L VAV3 VCAM1 VCAN VGLL3 VGLL4 VILL VIM VIPR2 VPS25 VPS28 VPS36 VPS37B VPS51 VSIG4 VSTM4 VTN VWA3A VWA8 WASHC3 WASHC4 WDR47 WDR86 WDR91 WFDC1 WFS1 WHR1 WIF1 WIPF2 WNK4 WNT5A WSCD1 WSCD2 WWC2 WWC3 WWP1 XDH XK YBX3 YEATS2 YIPF1 YWHAH ZBBX ZBTB1 ZBTB10 ZBTB16 ZBTB18 ZBTB37 ZBTB42 ZBTB47 ZC2HC1A ZC2HC1C ZC3H12A ZC3H12B ZC3H12D ZC4H2 ZCCHC24 ZCCHC8 ZDHHC2 ZDHHC5 ZDHHC8 ZEB2 ZFP36 ZFP36L1 ZFPM1 ZFPM2 ZFYVE16 ZFYVE9 ZHX1 ZHX2 ZMYND11 ZNF185 ZNF236 ZNF366 ZNF423 ZNF462 ZNF516 ZNF518B ZNF521 ZNF532 ZNF593 ZNF618 ZNF648 ZNF827 ZP1 ZSWIM6 ZYX
